Gene lists read by software from the paper's tables and supplementary files (Rummagene). Names were converted to human gene symbols, whatever the organism studied; row order is not kept.

Genes (6): SUMO3, SUMO2, SENP1, UBA2, SAE1, SUMO1
Column: mmc1.docx-2-Gene

Paper: PMC12886541
